Paper: PMC10104878 (part 89 of 99)
Source: Rummagene, which extracts columns of genes from supplementary tables. Genes are given as human symbols even where the study used another organism, and not in the table's order.

Column: 41419_2023_5788_MOESM3_ESM.txt--Unnamed_1175
Caption: on five independent GBM expression datasets for all the human TFs [33] (Supplementary Table **S2**)  Supplementary Table S2
Genes (20): ADRA1D CNBD2 ASH1L GJD2 RASGRP2 B4GALT1 PER2 CSRP3 ADH6 FCGR2B KCNQ4 TTLL10 TMEM52 METTL27 NLRP13 NKX3-1 CTIF SLC10A2 XYLB B9D2

Column: 41419_2023_5788_MOESM3_ESM.txt--Unnamed_1176
Caption: on five independent GBM expression datasets for all the human TFs [33] (Supplementary Table **S2**)  Supplementary Table S2
Genes (22): CCDC70 SLC25A22 RUSC2 BMP4 CD93 GFRA4 NLRP8 CST5 PRODH2 CFAP74 SPMIP5 IQCN NPR3 SOX14 BIRC7 LIN28A SPIB CALHM1 PTGIR SAXO1 TMEM207 H3C11

Column: 41419_2023_5788_MOESM3_ESM.txt--Unnamed_1177
Caption: on five independent GBM expression datasets for all the human TFs [33] (Supplementary Table **S2**)  Supplementary Table S2
Genes (22): ANKRD31 REXO1 SPINT1 SLC2A11 LMNTD1 PLXND1 IL16 SLC17A4 ANK1 VWA7 LIN28A GHRH B3GNT4 NLRP5 TMEM174 CWF19L1 HIPK4 CSH2 HOXC13 HAND2 NFKB2 PYHIN1

Column: 41419_2023_5788_MOESM3_ESM.txt--Unnamed_1178
Caption: on five independent GBM expression datasets for all the human TFs [33] (Supplementary Table **S2**)  Supplementary Table S2
Genes (19): MPIG6B TMEM92 PTH1R CSH1 FLII SORBS3 CAPN12 FOXP3 H1-5 CNGA4 PRDM8 MTARC1 CIMIP4 SNTG2 LRRC74A PDPK1 SPP2 HOXB13 TRIM50

Column: 41419_2023_5788_MOESM3_ESM.txt--Unnamed_1179
Caption: on five independent GBM expression datasets for all the human TFs [33] (Supplementary Table **S2**)  Supplementary Table S2
Genes (22): LIMD2 CPN2 MYORG MUC1 CCDC197 CATSPERZ SAMD11 STAB1 P2RX2 ADCY10 INPP4A TDRD5 GSG1 MORN1 PGBDF PML AURKC MROH2A GIPC3 PAK4 OR2H1 PDE6G

Column: 41419_2023_5788_MOESM3_ESM.txt--Unnamed_1180
Caption: on five independent GBM expression datasets for all the human TFs [33] (Supplementary Table **S2**)  Supplementary Table S2
Genes (20): TEKTL1 PNCK ANXA9 IGL MRPL20 CITED4 FUCA1 EFCC1 NPY2R SULT2B1 ESPNL LRFN2 CCDC71 PAPOLG SEMA7A MET LELP1 ZNRF4 NIPAL3 PITPNM3

Column: 41419_2023_5788_MOESM3_ESM.txt--Unnamed_1181
Caption: on five independent GBM expression datasets for all the human TFs [33] (Supplementary Table **S2**)  Supplementary Table S2
Genes (22): MMP24 WNT5B USH1G CYP4F22 ZC4H2 FAM187B KLK5 TEF PNO1 SHANK1 PTK6 GARIN4 FRS3 CREBBP RNF144B OR3A3 ADGRF3 SAMD10 EDC3 TCF21 CIMIP2C HOXB8

Column: 41419_2023_5788_MOESM3_ESM.txt--Unnamed_1182
Caption: on five independent GBM expression datasets for all the human TFs [33] (Supplementary Table **S2**)  Supplementary Table S2
Genes (21): GPR27 PRLH DCST1 CCNK R3HDML PRR30 PLK5 OPTC OVOL2 CDC25C OLFML2B ZBP1 HTR3C CLIP4 RAVER1 GYPA KCNT1 GLP1R NEUROD2 RETN PIGZ

Column: 41419_2023_5788_MOESM3_ESM.txt--Unnamed_1183
Caption: on five independent GBM expression datasets for all the human TFs [33] (Supplementary Table **S2**)  Supplementary Table S2
Genes (21): FOXP3 TP53I11 CYP11B2 SPTBN5 EHF AMELX C3orf22 KCNH6 IHO1 MRTFA SPEM2 BOK MPZ MROH2B DYNLT2 C19orf47 CNTNAP2 CACNA1I CACNA1G TES SYT9

Column: 41419_2023_5788_MOESM3_ESM.txt--Unnamed_1184
Caption: on five independent GBM expression datasets for all the human TFs [33] (Supplementary Table **S2**)  Supplementary Table S2
Genes (19): MYOF IGF1R INPP5J CCL24 CSH2 ATOH1 PDE4D PLEKHG6 ZSCAN4 TRIML1 CYLC1 RNASET2 EHMT1 CALML3 FCAR ZFAT REM1 TMEM174 SH3RF2

Column: 41419_2023_5788_MOESM3_ESM.txt--Unnamed_1185
Caption: on five independent GBM expression datasets for all the human TFs [33] (Supplementary Table **S2**)  Supplementary Table S2
Genes (20): APOBEC1 C2CD4C USP29 TBX5 PLCB2 SOX21 BMP10 GPR68 KRTAP13-1 RARB TBX4 TMEM190 ITGA11 CAMKV STX16 GGCX CYP1A2 LTB4R2 CRNN H2AC15

Column: 41419_2023_5788_MOESM3_ESM.txt--Unnamed_1186
Caption: on five independent GBM expression datasets for all the human TFs [33] (Supplementary Table **S2**)  Supplementary Table S2
Genes (23): CYTH4 KRT84 C1orf210 RAD52 TYR BARX2 TCL1A MUC3A GP2 HR MPIG6B AMZ1 KIAA1614 UBOX5 ANGPTL3 DPPA5 CEACAM7 CNR2 CRX AKT3 CSNK1G1 SAXO1 SPTBN4

Column: 41419_2023_5788_MOESM3_ESM.txt--Unnamed_1187
Caption: on five independent GBM expression datasets for all the human TFs [33] (Supplementary Table **S2**)  Supplementary Table S2
Genes (19): SMCR8 DCSTAMP KRT33A SPTBN4 DDN SERPINB4 SEC61A2 GLP1R SLC39A1 MYL10 CHRM4 SPDEF NCR1 PSD4 PPP4R4 CNTFR CYP11B1 MT1G IL1RN

Column: 41419_2023_5788_MOESM3_ESM.txt--Unnamed_1188
Caption: on five independent GBM expression datasets for all the human TFs [33] (Supplementary Table **S2**)  Supplementary Table S2
Genes (24): SPANXC DPPA2 PLEKHG3 SYT2 CRYBB2 OMP AWAT1 ZFYVE28 OXCT2 WDR59 ZNF839 SLC6A7 ADAMTS7 CYP2B6 MYOM3 SCGB1A1 GLRA1 CLPB ABCB5 CYP21A2 SLC39A5 SOAT2 GNS PRLR

Column: 41419_2023_5788_MOESM3_ESM.txt--Unnamed_1189
Caption: on five independent GBM expression datasets for all the human TFs [33] (Supplementary Table **S2**)  Supplementary Table S2
Genes (20): ADRA2C GRID2 NHSL2 PAPPA2 AP4S1 SPPL2C MTMR10 SLC34A3 KLHDC7A DPH3 TRAT1 LZTS1 WNT3 NECTIN4 GLRA2 GBA3 RANBP17 KRT24 GPR15 DEFA6

Column: 41419_2023_5788_MOESM3_ESM.txt--Unnamed_1190
Caption: on five independent GBM expression datasets for all the human TFs [33] (Supplementary Table **S2**)  Supplementary Table S2
Genes (19): MTNR1A ZNF609 KLF17 ARMC9 TDRD5 GDAP1L1 G6PC2 GPR6 TRIM17 DRD3 FMNL1 A2M POU2AF2 TRIM7 ALLC PER2 INTS3 SH3RF2 PLLP

Column: 41419_2023_5788_MOESM3_ESM.txt--Unnamed_1191
Caption: on five independent GBM expression datasets for all the human TFs [33] (Supplementary Table **S2**)  Supplementary Table S2
Genes (20): MUC8 GSK3A PROP1 DCST1 AHSP GDF5 HCK NRXN3 TSACC CATSPERG ANKRD33 MIER2 FOXR1 SACK1E ACE PNLDC1 DRD5 FGF16 SLC52A1 SLC30A2

Column: 41419_2023_5788_MOESM3_ESM.txt--Unnamed_1192
Caption: on five independent GBM expression datasets for all the human TFs [33] (Supplementary Table **S2**)  Supplementary Table S2
Genes (21): RARB ROBO4 CLDN19 WFDC12 TRIM48 CRYGN SPEM2 PAQR5 SCNN1A CDC20B CPNE7 CNOT9 H1-7 INSL6 SLC4A5 NHSL2 SLC22A24 GFI1B NXPH4 LDB3 IFI16

Column: 41419_2023_5788_MOESM3_ESM.txt--Unnamed_1193
Caption: on five independent GBM expression datasets for all the human TFs [33] (Supplementary Table **S2**)  Supplementary Table S2
Genes (22): PITPNM3 IL36A SLC46A2 LEPR DYNC1LI2 NRIP2 INKA2 TMED8 TSNARE1 DEFA6 OR10H1 IMPG2 CIMIP1 IDUA NGB SFT2D2 ITGA9 SMTNL2 AMZ1 FN3K OR2H2 TRA

Column: 41419_2023_5788_MOESM3_ESM.txt--Unnamed_1194
Caption: on five independent GBM expression datasets for all the human TFs [33] (Supplementary Table **S2**)  Supplementary Table S2
Genes (19): PPP1R37 ADAMTS18 DEFB126 UBASH3A TGM2 STAC2 PRKCA H2BC14 SIRPD ESRRB FKBP8 PTPRCAP LAMB1 KRT4 PIWIL2 SLC23A3 CALCA TREML2 SPMIP8

Column: 41419_2023_5788_MOESM3_ESM.txt--Unnamed_1195
Caption: on five independent GBM expression datasets for all the human TFs [33] (Supplementary Table **S2**)  Supplementary Table S2
Genes (19): MUC1 FBXO31 C20orf141 ACBD4 SYCN TSKS FAM110D GSG1 EVPL MFNG NECTIN1 TUBB1 ACOXL ZNF324B LAMP2 PTCRA AWAT1 CYP1A2 CEMP1

Column: 41419_2023_5788_MOESM3_ESM.txt--Unnamed_1196
Caption: on five independent GBM expression datasets for all the human TFs [33] (Supplementary Table **S2**)  Supplementary Table S2
Genes (19): EXPH5 LBP RSPO4 MAN2B1 WNT4 CST9 ATN1 MYH14 TCF3 CCDC70 TNP2 S1PR5 EXTL1 ZNF843 RAI1 H2AX CCDC60 PRODH2 FITM1

Column: 41419_2023_5788_MOESM3_ESM.txt--Unnamed_1197
Caption: on five independent GBM expression datasets for all the human TFs [33] (Supplementary Table **S2**)  Supplementary Table S2
Genes (21): GYPA DLGAP3 OXER1 DOCK9 ADAMTSL4 MMP17 PRSS3 OTUD7A ARHGEF5 SNTB2 OR3A3 ADGRG5 GGA2 CR1 SACK1C MANBA MCF2L DSG3 H3C11 PRDM8 TGM6

Column: 41419_2023_5788_MOESM3_ESM.txt--Unnamed_1198
Caption: on five independent GBM expression datasets for all the human TFs [33] (Supplementary Table **S2**)  Supplementary Table S2
Genes (23): PNMA3 MUC5B SLC16A3 FGF21 MYD88 H4C13 STARD5 CDS1 SLC25A42 CIB4 PLIN5 SLC30A8 PRM3 PHAF1 ARHGAP33 KRT6B EDA HROB ZNF296 FIGLA KNG1 HS3ST5 ESRP2

Column: 41419_2023_5788_MOESM3_ESM.txt--Unnamed_1199
Caption: on five independent GBM expression datasets for all the human TFs [33] (Supplementary Table **S2**)  Supplementary Table S2
Genes (18): INO80B COL2A1 H4C7 MFNG IFNA6 HTR3C IL37 RAB3IL1 GPC3 MYO7A EFNA2 L3MBTL1 CALY KCNV2 FGF4 EMX1 SPATA3 NOX5

Column: 41419_2023_5788_MOESM3_ESM.txt--Unnamed_1200
Caption: on five independent GBM expression datasets for all the human TFs [33] (Supplementary Table **S2**)  Supplementary Table S2
Genes (22): LYPD6B SFN MRPS12 PCDH1 DERL2 GPR27 CACNG8 CELA3B C11orf68 ACSF3 POLL SCUBE3 AGXT CLIP4 IFNA21 CSRP3 USP49 CCDC116 HOXA11 ATP2A1 ESPN OAZ3

Column: 41419_2023_5788_MOESM3_ESM.txt--Unnamed_1201
Caption: on five independent GBM expression datasets for all the human TFs [33] (Supplementary Table **S2**)  Supplementary Table S2
Genes (20): RBMS2 SYNGR1 IFNB1 GGN PLEKHG6 KIF24 KRT14 COL11A2 TFAP2D STARD5 CYP2E1 PAK4 CALHM2 DHH CIMIP5 WNT6 PAX8 TTLL10 MCF2L GRIN1

Column: 41419_2023_5788_MOESM3_ESM.txt--Unnamed_1202
Caption: on five independent GBM expression datasets for all the human TFs [33] (Supplementary Table **S2**)  Supplementary Table S2
Genes (24): ADH6 DOHH MYL10 SLC5A9 RET MOGAT3 SH2D3A LRRC15 OXER1 RBP5 OAZ3 TEK GRIN2D CBARP RNF181 PKD2L1 LIMD2 CDHR5 CRTC1 AMPD3 PPP4R4 KIF13A CD8B PFKFB1

Column: 41419_2023_5788_MOESM3_ESM.txt--Unnamed_1203
Caption: on five independent GBM expression datasets for all the human TFs [33] (Supplementary Table **S2**)  Supplementary Table S2
Genes (22): CEP250 MED27 ANKLE2 RGR SERPINA4 DNAI2 ADAMTS8 CTNNA3 EPB41L4A RXFP3 SLFNL1 ZNF169 RUSF1 FAM3D GTF3C4 PIP TAS1R2 KCNH4 ATP9B SERPINA1 SYT15 CATSPER3

Column: 41419_2023_5788_MOESM3_ESM.txt--Unnamed_1204
Caption: on five independent GBM expression datasets for all the human TFs [33] (Supplementary Table **S2**)  Supplementary Table S2
Genes (21): OR51E2 TMEM255B GRIP1 STAMBPL1 C22orf31 PSG6 ADAMTS7 CCAR2 DNAJC4 ABHD6 USHBP1 SPEM2 KLHL40 MPV17L MYO19 DNASE1L2 RIPK4 GRM4 YIPF4 PLAUR RHO

Column: 41419_2023_5788_MOESM3_ESM.txt--Unnamed_1205
Caption: on five independent GBM expression datasets for all the human TFs [33] (Supplementary Table **S2**)  Supplementary Table S2
Genes (21): ZNF556 SPATA16 EPS8L3 DCSTAMP RASGRP2 SHISAL2A SLC19A1 PAPPA2 EPS8L1 PTPRJ PLAAT2 FXYD5 PPP3CC HR MEGF6 ZDHHC19 KHDRBS2 LYST GSK3A RITA1 NUTM1

Column: 41419_2023_5788_MOESM3_ESM.txt--Unnamed_1206
Caption: on five independent GBM expression datasets for all the human TFs [33] (Supplementary Table **S2**)  Supplementary Table S2
Genes (21): BCORL1 NECTIN4 CFAP100 TPSG1 JPH3 TMPRSS13 EVC OPN1SW GPR84 IQCF1 VSX1 SNTB1 XKR8 OR1E1 GCNT4 SLC26A1 CASP2 GUCA2B GRIP1 ZG16 CCER1

Column: 41419_2023_5788_MOESM3_ESM.txt--Unnamed_1207
Caption: on five independent GBM expression datasets for all the human TFs [33] (Supplementary Table **S2**)  Supplementary Table S2
Genes (21): WDTC1 GUCY2F GPR132 PMEL PRSS8 ARHGEF28 FAAH LARP4B SLC38A7 TSSK3 FBXO24 SOX14 PIANP GKN1 SYT13 GLYCTK EPX PRR13 MROH7 WFDC9 PRG2

Column: 41419_2023_5788_MOESM3_ESM.txt--Unnamed_1208
Caption: on five independent GBM expression datasets for all the human TFs [33] (Supplementary Table **S2**)  Supplementary Table S2
Genes (20): C5AR2 APOBEC3G NHLH1 UBQLN4 KIRREL2 BDKRB1 PCDHB1 AMN TOR4A B3GALT1 SMAD6 EHF TRPV1 FAT2 OPTC NXPH4 SPANXC H1-8 GGA2 BARHL1

Column: 41419_2023_5788_MOESM3_ESM.txt--Unnamed_1209
Caption: on five independent GBM expression datasets for all the human TFs [33] (Supplementary Table **S2**)  Supplementary Table S2
Genes (20): MAGEA3 ATP10A RS1 MROH9 PPIL6 WIPI1 RANBP17 PPARGC1B PDPR GJD4 MUC3A FAM186B IL1RAPL2 OR7E24 DRC5 MAST2 EMILIN2 TBX21 SLC14A2 LYZL6

Column: 41419_2023_5788_MOESM3_ESM.txt--Unnamed_1210
Caption: on five independent GBM expression datasets for all the human TFs [33] (Supplementary Table **S2**)  Supplementary Table S2
Genes (22): SLC7A10 LAGE3 NR6A1 EPHA8 MYCBPAP PRF1 ADGRG5 CFAP92 ZNF474 SNX27 PLG SCT SEC14L3 CDK13 GFI1B KLHL35 CAMK1D TET3 TLX3 BRF1 S100A7 C6orf58

Column: 41419_2023_5788_MOESM3_ESM.txt--Unnamed_1211
Caption: on five independent GBM expression datasets for all the human TFs [33] (Supplementary Table **S2**)  Supplementary Table S2
Genes (22): N4BP3 AGPAT2 BCORL1 CCDC70 EXTL1 DCAKD GJC2 BEND7 GJA5 GAL3ST2 PNMA3 NOX1 LCE1B VTCN1 HUS1B EPS15L1 HAS1 OXCT2 CLTB FSCB ADAP2 FGF18

Column: 41419_2023_5788_MOESM3_ESM.txt--Unnamed_1212
Caption: on five independent GBM expression datasets for all the human TFs [33] (Supplementary Table **S2**)  Supplementary Table S2
Genes (21): GP2 OR1A1 UNC93B1 GNAT1 FAM194C CCDC57 PRSS54 CRTAM ATXN7L1 NOX3 HBQ1 ZACN DOCK6 FRMD8 TRIM40 SCN5A PARD3 FGFR4 SMC1B SCLY PLEKHH3

Column: 41419_2023_5788_MOESM3_ESM.txt--Unnamed_1213
Caption: on five independent GBM expression datasets for all the human TFs [33] (Supplementary Table **S2**)  Supplementary Table S2
Genes (17): PIGO HCRTR1 HSPB7 TBC1D10A HS3ST5 PCTP IKBKG ULBP2 SPATA12 NOBOX CCL17 IGFALS LMTK2 UPK1B C4orf17 RIC3 DNAAF8

Column: 41419_2023_5788_MOESM3_ESM.txt--Unnamed_1214
Caption: on five independent GBM expression datasets for all the human TFs [33] (Supplementary Table **S2**)  Supplementary Table S2
Genes (20): RAPGEF3 MEPE HCRTR2 WWP2 SLAMF1 OR3A3 IL26 CCL22 LMTK2 BCL2L10 POLN FAM163A UBOX5 GFRA3 SPINK4 RBMS1 KDM6B CATSPERZ ABHD17B B4GALNT3

Column: 41419_2023_5788_MOESM3_ESM.txt--Unnamed_1215
Caption: on five independent GBM expression datasets for all the human TFs [33] (Supplementary Table **S2**)  Supplementary Table S2
Genes (22): MCF2L SSMEM1 GLP1R GFRA3 PAK4 PRDM9 BMP8A CXCL17 UNC5B WDTC1 ACOT7 CCL24 POMK VSX1 GPR35 SACK1E ACKR5 CDK15 PLA2G6 ADAM19 NDOR1 RNASE3

Column: 41419_2023_5788_MOESM3_ESM.txt--Unnamed_1216
Caption: on five independent GBM expression datasets for all the human TFs [33] (Supplementary Table **S2**)  Supplementary Table S2
Genes (22): KLRG1 FOXP3 CCDC70 ADAMTS2 HGFAC CD8B SLC17A9 SIRT4 ODF1 MYO15B MTUS2 DRC7 FSCB MRNIP TMED8 SLC5A2 FUT7 GPR132 VGLL1 SAT1 ASB10 LILRA5

Column: 41419_2023_5788_MOESM3_ESM.txt--Unnamed_1217
Caption: on five independent GBM expression datasets for all the human TFs [33] (Supplementary Table **S2**)  Supplementary Table S2
Genes (21): ZNF335 IL1RN CELA3B SPRR1A PRX SOAT2 FGF5 LRRC43 VPREB1 EPN1 CPN2 ALPL H3C12 CACNG4 C11orf16 FAM194C AUNIP NRG1 FOXC2 SLC25A42 WIPF1

Column: 41419_2023_5788_MOESM3_ESM.txt--Unnamed_1218
Caption: on five independent GBM expression datasets for all the human TFs [33] (Supplementary Table **S2**)  Supplementary Table S2
Genes (22): GOT1L1 CBARP EPB41 POU2F3 IL9 TNPO2 TP53AIP1 EDAR LRRC19 MAP3K19 RSPO1 SYNGR4 SPATA46 MEAK7 PRAC1 CHRNG CYBC1 RASSF9 DDN HOXB8 POMK C5AR2

Column: 41419_2023_5788_MOESM3_ESM.txt--Unnamed_1219
Caption: on five independent GBM expression datasets for all the human TFs [33] (Supplementary Table **S2**)  Supplementary Table S2
Genes (23): RUNX2 GPR27 GJD2 RASAL1 INO80D CIMIP2B HOXC12 SH3BP1 SPATA31G1 AGTR2 PRSS22 POU5F1B GABRB2 GPR35 IL17A FBXO24 PLEKHO2 NPEPL1 CACNB2 SYT12 LTBP4 FSTL4 BRD8

Column: 41419_2023_5788_MOESM3_ESM.txt--Unnamed_1220
Caption: on five independent GBM expression datasets for all the human TFs [33] (Supplementary Table **S2**)  Supplementary Table S2
Genes (19): CCDC70 SLURP1 CAPZA1 IFNG SPDEF HAGHL CNNM1 DOT1L AQP3 DEFB119 PHLPP2 SLC30A2 GSK3A GALR3 SEMA6A CDH23 PCDHB1 GSC2 HRH2

Column: 41419_2023_5788_MOESM3_ESM.txt--Unnamed_1221
Caption: on five independent GBM expression datasets for all the human TFs [33] (Supplementary Table **S2**)  Supplementary Table S2
Genes (18): NR6A1 DEF6 IL38 APH1B BMP6 TAS2R9 DNAAF6 SEMG2 CNFN TRABD AMBN AFDN IDO1 PAK4 PRLH HTR1A IHH ALPI

Column: 41419_2023_5788_MOESM3_ESM.txt--Unnamed_1222
Caption: on five independent GBM expression datasets for all the human TFs [33] (Supplementary Table **S2**)  Supplementary Table S2
Genes (17): CRH GAL3ST2 PAX3 INSL3 WFDC9 ZBTB37 FSHR H2BW2 BOK INSM2 INKA2 HRG DPEP3 APOA1 RASSF5 TTC39A ZNF280B

Column: 41419_2023_5788_MOESM3_ESM.txt--Unnamed_1223
Caption: on five independent GBM expression datasets for all the human TFs [33] (Supplementary Table **S2**)  Supplementary Table S2
Genes (22): GALR3 ENPP7 PRELP CAPZB CASP4 OTOF RASSF7 DNAH1 GPR25 TBCD ALPG TEAD2 KLK15 MUC17 INSL4 DPPA5 GRIN2D SPATA6L ELSPBP1 SEC24D CACNA1I CCT8

Column: 41419_2023_5788_MOESM3_ESM.txt--Unnamed_1224
Caption: on five independent GBM expression datasets for all the human TFs [33] (Supplementary Table **S2**)  Supplementary Table S2
Genes (22): GPATCH4 H3C12 IL33R AQP7 ATAD5 FGF17 NPFFR1 TRIML1 OR1A2 TM2D2 FIZ1 VPS37A MIXL1 GRK2 PLA2G12B FUT7 ABCB5 CCT8L2 GDF15 ASB11 GRM1 CYP2C18

Column: 41419_2023_5788_MOESM3_ESM.txt--Unnamed_1225
Caption: on five independent GBM expression datasets for all the human TFs [33] (Supplementary Table **S2**)  Supplementary Table S2
Genes (22): GALR3 AQP3 DLX2 NANOS3 C11orf86 H2AP CARD14 PRLR DGAT2 LIPF TTF2 ZNF839 FN3K GATA5 SYNJ2 GSTA3 SLC45A2 LUZP1 BOK MUC3A PDX1 LCE1E

Column: 41419_2023_5788_MOESM3_ESM.txt--Unnamed_1226
Caption: on five independent GBM expression datasets for all the human TFs [33] (Supplementary Table **S2**)  Supplementary Table S2
Genes (22): IRF4 FBXO24 KIR2DL3 TRIM15 FUT7 HES7 H1-1 FUT9 CRCT1 IFNA21 PEX16 BPIFA2 PLXNA1 SLC45A3 DNAH3 KDM4D PLA2G4F PLCB1 LZTS1 PAPPA2 ZDHHC12 MIER2

Column: 41419_2023_5788_MOESM3_ESM.txt--Unnamed_1227
Caption: on five independent GBM expression datasets for all the human TFs [33] (Supplementary Table **S2**)  Supplementary Table S2
Genes (20): MTMR10 ZNF467 SLC38A7 CFAP74 GJA5 ANKRD31 ITSN2 SPSB3 SPPL2A ACOT6 HAS1 GPR15LG ITGA9 LEF1 GARIN1B EFR3B SAMD10 USP2 MBD3L1 APOC3

Column: 41419_2023_5788_MOESM3_ESM.txt--Unnamed_1228
Caption: on five independent GBM expression datasets for all the human TFs [33] (Supplementary Table **S2**)  Supplementary Table S2
Genes (18): RBM12B ITGAD CFAP100 CNGB3 MYO18B WIZ HSF4 TRMT9B ADCY1 GRM8 PTCH2 AJAP1 ABHD16B SLC61A1 KCNH5 CAPN13 MYL10 RCN3

Column: 41419_2023_5788_MOESM3_ESM.txt--Unnamed_1229
Caption: on five independent GBM expression datasets for all the human TFs [33] (Supplementary Table **S2**)  Supplementary Table S2
Genes (18): CLTA HTR1A IER3 PPP4R4 EXOC7 MATN4 LMNTD2 ASB16 ASMT VENTX PERM1 CCDC57 PCDHGB6 ANKRD60 ITGB6 SGK2 TRAPPC9 EDDM3B

Column: 41419_2023_5788_MOESM3_ESM.txt--Unnamed_1230
Caption: on five independent GBM expression datasets for all the human TFs [33] (Supplementary Table **S2**)  Supplementary Table S2
Genes (18): SFT2D3 BAZ2A ALB ALLC HTR4 SMCR8 GCGR LRCH4 IL36R ADAMTS8 ABCG5 HEATR9 DHDH ATP6V0E1 CBX2 SIGLEC8 ARMC6 ITGB7

Column: 41419_2023_5788_MOESM3_ESM.txt--Unnamed_1231
Caption: on five independent GBM expression datasets for all the human TFs [33] (Supplementary Table **S2**)  Supplementary Table S2
Genes (20): IVL AQP7 NUDC FAM151A PHLDB1 CPSF1 TCP11 WHRN MVD KRT72 CCDC82 TPD52L3 AFF1 GPR137 TBX2 ZNF503 MUC3B DOK2 GPR6 NPHP4

Column: 41419_2023_5788_MOESM3_ESM.txt--Unnamed_1232
Caption: on five independent GBM expression datasets for all the human TFs [33] (Supplementary Table **S2**)  Supplementary Table S2
Genes (17): DNASE2B MAP3K9 CEMP1 WDR59 ZMYM6 ATF6B SLC12A6 WFDC10A MYOC LTBP4 KCNA2 ACACB TPSG1 VAC14 EFCAB5 AGBL4 DUOXA1

Column: 41419_2023_5788_MOESM3_ESM.txt--Unnamed_1233
Caption: on five independent GBM expression datasets for all the human TFs [33] (Supplementary Table **S2**)  Supplementary Table S2
Genes (21): BANF2 ITGBL1 CIMIP4 ATOH1 TP53AIP1 AMBN IGL FBXO41 NXPH3 SFRP5 KCNC3 CAPN13 SRGAP3 IGSF22 LDB1 PIGO SEMA6B NCKIPSD ADGRG7 CCDC172 PPY

Column: 41419_2023_5788_MOESM3_ESM.txt--Unnamed_1234
Caption: on five independent GBM expression datasets for all the human TFs [33] (Supplementary Table **S2**)  Supplementary Table S2
Genes (17): CXCR3 PRG2 IGFL1 DTX3 GPR137 CD4 SLC39A2 SOAT2 GPR52 MRPL4 TBCD CST11 ABCC6 BICDL1 ZSCAN10 KCNK6 TBC1D10C

Column: 41419_2023_5788_MOESM3_ESM.txt--Unnamed_1235
Caption: on five independent GBM expression datasets for all the human TFs [33] (Supplementary Table **S2**)  Supplementary Table S2
Genes (17): FIBCD1 IFNB1 FXR2 CD19 MCM3AP ZNF580 NXPH4 KCNN1 CDC14A DNAJB13 HRH2 PLCL2 RBBP8NL RNF7 ZNF843 ELOVL5 RARG

Column: 41419_2023_5788_MOESM3_ESM.txt--Unnamed_1236
Caption: on five independent GBM expression datasets for all the human TFs [33] (Supplementary Table **S2**)  Supplementary Table S2
Genes (18): ZNF335 ZFP57 DND1 HECW1 PAX8 KHSRP NKX2-8 R3HDML IKBKE PRDM2 LENEP CD207 KCNG4 KISS1 PRSS1 SFTPB PPARA KRT77

Column: 41419_2023_5788_MOESM3_ESM.txt--Unnamed_1237
Caption: on five independent GBM expression datasets for all the human TFs [33] (Supplementary Table **S2**)  Supplementary Table S2
Genes (21): KCNAB2 CXCR5 CRYBB2 ADCY9 TGM5 C12orf42 OAZ3 INO80B KNG1 PHF7 ZNF407 FAM171A2 SLC28A3 TTC22 CASP9 COL9A1 PSG9 CD58 GRIP2 IL1RAPL2 IGFALS

Column: 41419_2023_5788_MOESM3_ESM.txt--Unnamed_1238
Caption: on five independent GBM expression datasets for all the human TFs [33] (Supplementary Table **S2**)  Supplementary Table S2
Genes (18): ACVRL1 TMPRSS11D CLDN17 COL27A1 GRIP2 RHBG GJB4 CKM SLC34A3 KCNA10 PKLR CEMP1 CD59 KRT15 CEACAM19 ZNF221 SPATA46 LCE1B

Column: 41419_2023_5788_MOESM3_ESM.txt--Unnamed_1239
Caption: on five independent GBM expression datasets for all the human TFs [33] (Supplementary Table **S2**)  Supplementary Table S2
Genes (19): C20orf204 TRAM2 CFTR EPB41L4B SIRT5 ABCC11 KCNJ1 TPSAB1 GPR15LG ELK1 CSF3 PHF12 SFTPC EHF FGFBP1 ASPG MYO1C CFAP74 OBP2A

Column: 41419_2023_5788_MOESM3_ESM.txt--Unnamed_1240
Caption: on five independent GBM expression datasets for all the human TFs [33] (Supplementary Table **S2**)  Supplementary Table S2
Genes (16): THRA HFE MIP TBX6 CYP2D6 ZNF710 CSH1 SRPK3 SLC12A6 PLEKHA6 KCNN1 SCN10A LGALS12 SFTPD UGT2B15 SBF1

Column: 41419_2023_5788_MOESM3_ESM.txt--Unnamed_1241
Caption: on five independent GBM expression datasets for all the human TFs [33] (Supplementary Table **S2**)  Supplementary Table S2
Genes (15): MVK ZNF335 FOXL1 DNHD1 CSN3 PRDM12 EFNB3 SGCA SPMIP8 GGT1 KCNK15 TFAP4 CPZ CYP2E1 ZNF835

Column: 41419_2023_5788_MOESM3_ESM.txt--Unnamed_1242
Caption: on five independent GBM expression datasets for all the human TFs [33] (Supplementary Table **S2**)  Supplementary Table S2
Genes (16): SRRM2 ZNF324B RDH12 SPAG11A ADAMTSL4 SIRT5 PRODH2 BARX2 TCP11L1 CSMD1 LINGO3 EFCAB5 AXL SCARB1 NOX1 ITIH4

Column: 41419_2023_5788_MOESM3_ESM.txt--Unnamed_1243
Caption: on five independent GBM expression datasets for all the human TFs [33] (Supplementary Table **S2**)  Supplementary Table S2
Genes (17): CARD14 LLGL1 GRID1 PRLR MZF1 LZTS1 SMC1B ARID3A AGXT2 NKD1 GRK2 RSPH6A LRRC74A DNAAF1 TM6SF2 DNAH2 CCDC178

Column: 41419_2023_5788_MOESM3_ESM.txt--Unnamed_1244
Caption: on five independent GBM expression datasets for all the human TFs [33] (Supplementary Table **S2**)  Supplementary Table S2
Genes (19): ZIC5 NFATC4 GRIN1 KRT84 KCNC3 DEFB132 TLL2 LAD1 PHAF1 PLAAT2 TRIM29 SLC4A1 WDR55 MVB12B CAB39L CPNE7 ISM2 CD22 SLC5A5

Column: 41419_2023_5788_MOESM3_ESM.txt--Unnamed_1245
Caption: on five independent GBM expression datasets for all the human TFs [33] (Supplementary Table **S2**)  Supplementary Table S2
Genes (15): MESP2 IGL PSORS1C2 GJB3 SLC10A1 CR1 PSKH2 PNPLA2 TBC1D2B TFAP4 B3GNT8 MEAK7 GPR78 TCF3 GUCA1B

Column: 41419_2023_5788_MOESM3_ESM.txt--Unnamed_1246
Caption: on five independent GBM expression datasets for all the human TFs [33] (Supplementary Table **S2**)  Supplementary Table S2
Genes (17): GLP1R KLRK1 RREB1 TEX38 RRP1 SLC39A9 WWOX COL4A3 ZCCHC13 SPRR2G PLA2G2F GUCY2C SPATS1 DAPK2 UBE2I SLC12A3 SMIM14

Column: 41419_2023_5788_MOESM3_ESM.txt--Unnamed_1247
Caption: on five independent GBM expression datasets for all the human TFs [33] (Supplementary Table **S2**)  Supplementary Table S2
Genes (13): SMPD1 VWA3A MBOAT7 GLRA2 WDTC1 LMX1B PDE3A LLGL1 GZMM KCNE1 FBXO24 LY6D TNXB

Column: 41419_2023_5788_MOESM3_ESM.txt--Unnamed_1248
Caption: on five independent GBM expression datasets for all the human TFs [33] (Supplementary Table **S2**)  Supplementary Table S2
Genes (14): CARMIL2 GFI1 RIPOR1 XRCC6 PRDM1 SPATC1 EPHB4 PDCD6 PRDM14 CCDC70 GML TLE6 HCRTR2 JRK

Column: 41419_2023_5788_MOESM3_ESM.txt--Unnamed_1249
Caption: on five independent GBM expression datasets for all the human TFs [33] (Supplementary Table **S2**)  Supplementary Table S2
Genes (12): KCNH1 DNAH17 GP2 ATP8B3 PDE6C TJAP1 HOXB1 TEKT5 FAM221B ZNF280A KPLCE OVOL1

Column: 41419_2023_5788_MOESM3_ESM.txt--Unnamed_1250
Caption: on five independent GBM expression datasets for all the human TFs [33] (Supplementary Table **S2**)  Supplementary Table S2
Genes (15): MYOD1 SLC5A7 CBL PRR35 MAGEA10 EPHA3 BCL2L14 DNAJC16 PHLDB1 PNPLA7 ASIC4 N4BP1 HRH2 DCLK2 CHRD

Column: 41419_2023_5788_MOESM3_ESM.txt--Unnamed_1251
Caption: on five independent GBM expression datasets for all the human TFs [33] (Supplementary Table **S2**)  Supplementary Table S2
Genes (17): LMX1A C10orf62 NCKIPSD KCNJ1 RUNX1 NR0B1 NHERF4 MROH2A BMP1 CCDC7 PAK4 STX11 TMEM92 SRPK2 GDAP1 RAB26 NPBWR1

Column: 41419_2023_5788_MOESM3_ESM.txt--Unnamed_1252
Caption: on five independent GBM expression datasets for all the human TFs [33] (Supplementary Table **S2**)  Supplementary Table S2
Genes (16): TAS1R2 PTCH2 IQCF3 CYP4A11 LRRN2 KCNJ3 TBX10 GPRIN2 FLT3 PADI3 MATN1 IHO1 BICDL2 KRT37 PTPN1 P4HA3

Column: 41419_2023_5788_MOESM3_ESM.txt--Unnamed_1253
Caption: on five independent GBM expression datasets for all the human TFs [33] (Supplementary Table **S2**)  Supplementary Table S2
Genes (16): KDM5C PLA2G3 TNFRSF25 ATF7 TECTA KIR2DL4 POU2F3 LMF2 CELF3 TRIML1 SYNJ2 CYP3A43 MEP1A MB TEK TOM1L2

Column: 41419_2023_5788_MOESM3_ESM.txt--Unnamed_1254
Caption: on five independent GBM expression datasets for all the human TFs [33] (Supplementary Table **S2**)  Supplementary Table S2
Genes (17): MYH13 CACNG4 KLK12 MMP15 RTP3 NHSL2 MAP3K10 RHAG VWA7 SIM1 DNAH2 TNFRSF8 GCKR KCNJ13 TGM2 CACNB2 CXCR3

Column: 41419_2023_5788_MOESM3_ESM.txt--Unnamed_1255
Caption: on five independent GBM expression datasets for all the human TFs [33] (Supplementary Table **S2**)  Supplementary Table S2
Genes (16): KCNJ15 MAP1A RGS14 CFAP68 CCDC42 IL11 MLN IFNA21 FOXP3 UTS2 SLC1A7 PLPPR2 TNFRSF18 IQSEC3 NUP214 PAX5

Column: 41419_2023_5788_MOESM3_ESM.txt--Unnamed_1256
Caption: on five independent GBM expression datasets for all the human TFs [33] (Supplementary Table **S2**)  Supplementary Table S2
Genes (15): WNK2 NEBL SPATA31H1 TRMT61A ARID3B KCNQ3 OR11A1 APOC4 GCM2 GPR153 GPR4 PGBDF ALX1 MATN4 AQP7

Column: 41419_2023_5788_MOESM3_ESM.txt--Unnamed_1257
Caption: on five independent GBM expression datasets for all the human TFs [33] (Supplementary Table **S2**)  Supplementary Table S2
Genes (15): OR10C1 PKNOX2 PROCA1 DST TRIM25 PPP1R9B CCDC57 LCE1B IL36R ADCY9 OR3A1 SLC5A4 AKAP4 ATF6B LRIT1

Column: 41419_2023_5788_MOESM3_ESM.txt--Unnamed_1258
Caption: on five independent GBM expression datasets for all the human TFs [33] (Supplementary Table **S2**)  Supplementary Table S2
Genes (15): MYBPC3 IHH CACNA2D1 IL5RA NPEPL1 RPRM SYDE1 FGF17 ZSCAN10 MCHR1 ITGA2B MMP16 MST1R RNF148 PCDHA2

Column: 41419_2023_5788_MOESM3_ESM.txt--Unnamed_1259
Caption: on five independent GBM expression datasets for all the human TFs [33] (Supplementary Table **S2**)  Supplementary Table S2
Genes (17): KSR1 P2RX2 MYH8 ACSM1 PATZ1 RAB3IL1 ANK1 PHF2 KIR2DS4 RPAIN SLC24A2 AQP2 SLC6A2 MYL1 FIZ1 C17orf78 ZNF460

Column: 41419_2023_5788_MOESM3_ESM.txt--Unnamed_1260
Caption: on five independent GBM expression datasets for all the human TFs [33] (Supplementary Table **S2**)  Supplementary Table S2
Genes (18): BUB1 GRID2 SLC6A4 KLC3 ZNF3 FCGR2C MASP2 KLRD1 SLC17A2 NOS1 CCKAR ITGB7 MYL2 IBA57 FEV STON2 GABRQ GPR20

Column: 41419_2023_5788_MOESM3_ESM.txt--Unnamed_1261
Caption: on five independent GBM expression datasets for all the human TFs [33] (Supplementary Table **S2**)  Supplementary Table S2
Genes (15): CCDC177 SCLY MBD3L1 PTGFR AGTR2 TTC39A RGS7 NPPB SLC6A13 CACNA1H NTF3 LYPD4 IFNA17 UCP1 KRT5

Column: 41419_2023_5788_MOESM3_ESM.txt--Unnamed_1262
Caption: on five independent GBM expression datasets for all the human TFs [33] (Supplementary Table **S2**)  Supplementary Table S2
Genes (14): EHMT2 TMEM190 ATP2B3 KRT9 SERPINB12 SH2D6 SERPINB7 KRT6B GGTLC1 FFAR3 SLC9A2 APOBEC3G HDAC11 NPPC

Column: 41419_2023_5788_MOESM3_ESM.txt--Unnamed_1263
Caption: on five independent GBM expression datasets for all the human TFs [33] (Supplementary Table **S2**)  Supplementary Table S2
Genes (15): TMEM63A GPR63 IRS4 GBX1 ATP4A S1PR5 CYP2D6 CRNN HIPK4 SEC16B GPR15LG TBR1 MTMR3 SLC15A1 KRT9

Column: 41419_2023_5788_MOESM3_ESM.txt--Unnamed_1264
Caption: on five independent GBM expression datasets for all the human TFs [33] (Supplementary Table **S2**)  Supplementary Table S2
Genes (13): BDKRB1 GPR27 CD1B GRIK3 PLXNB2 SLC34A1 KASH5 SPRN AQP10 ATP4B RRP12 HIVEP3 KRT14

Column: 41419_2023_5788_MOESM3_ESM.txt--Unnamed_1265
Caption: on five independent GBM expression datasets for all the human TFs [33] (Supplementary Table **S2**)  Supplementary Table S2
Genes (18): MAGEC2 LHX4 MTCL3 FGF21 TEX13B DOK7 NTRK3 NKX3-1 AFF2 DLK2 ZNF518A OPRM1 MAGEB4 BMP15 MR1 CAPN12 YBX2 FAM221B
